Gene lists read by software from the paper's tables and supplementary files (Rummagene). Names were converted to human gene symbols, whatever the organism studied; row order is not kept.

Genes (6): ALOX12, ALOX15, GSTT1, LPO, MPO, SOD3
Column: MGG3-9-e1832-s001.docx-8-Year_30_predicted_FEV1; MGG3-9-e1832-s001.docx-9-predicted_FEV1_10-year_decline
Caption: more likely to be White, have lower BMI and C‐reactive protein (data in Tables **S1a‐1h**)  Table S1‐S3  Click here for additional data file

Paper: PMC8683624
